Paper: PMC8762237
Source: Rummagene, which extracts columns of genes from supplementary tables. Genes are given as human symbols even where the study used another organism, and not in the table's order.

Column: DataSheet1.XLSX-Table_S1-Unnamed_1
Caption: Click here for additional data file
Genes (678): CNR2, CETP, ROS1, ELANE, TGFBR2, ECE1, CAPN2, GABRA4, GLP1R, TKT, TRAP1, CA14, TRPV3, HDAC10, CA5A, PRMT6, HTR4, F2R, SLC6A1, AGTR1, TRPA1, KDM1A, EBPL, GCK, MAPK14, DAPK2, PHKG2, DPP7, CXCL8, ALOX5, VAV1, ACVRL1, RPS6KB1, CDC25A, DUT, CCR2, PTGS2, KCNN4, TBK1, MTOR, MGLL, SCN10A, EDNRA, PRKCD, GAK, CAMK1D, MET, GRIN1, PRP4K, PIM3, ADA, VHL, CCNT1, JAK3, UGCG, PDE3A, PYGM, FDFT1, MAP3K6, RPS6KA6, EIF4H, TACR1, GPBAR1, SCN1A, ZAP70, MAOB, ATP6AP1, NAMPT, PDE11A, PIK3CA, ATAD2, HCRTR2, METAP2, MMP2, PTGER1, BRD3, MAP3K20, OPRM1, TK1, CPT1A, SLC47A2, KCNH2, ALKBH3, PNP, TYMS, RORC, KCNA3, WNK2, MAP3K15, TNIK, CHRNA2, SSTR3, CYP11B2, CHRM5, FKBP1A, CDK16, JUN, PKN2, CASP6, GRM1, CDK1, HIPK3, GSK3B, TNKS2, OXTR, FAP, GABRG2, CDC25C, NOS2, CAMKK1, FAAH, CHRM4, HDAC6, EIF2AK3, CA4, MAPK3, MUSK, CCNB3, PREP, HIPK4, PEPD, MAP3K5, DGAT1, NTRK1, CDK6, PDGFRB, FLT1, ADRA2B, RHOA, TNNI3, PRKCB, MAN1B1, HDAC3, TSPO, SHH, PDE10A, CCKBR, ADRA2C, PTAFR, HRH3, PIK3R1, CDK9, UBA2, SCN2A, SLK, ICMT, CYP11B1, PGGT1B, CDK8, PRMT1, PSEN2, MCL1, JAK1, PRKCZ, TLR8, CXCR1, PTK2B, CASP8, CTNNB1, PRCP, HTR2B, RASGRP1, MTNR1A, ERN1, CA13, TRPV1, HRH1, PDE8B, MMP3, BAZ2B, WNK3, ALK, AAK1, CFTR, CCR5, NCSTN, HSD17B2, WEE1, P2RX7, PTGES, PDE7A, IKBKB, MME, MARK2, RAPGEF4, NOS1, CCND1, ADRA2A, HTR2C, PGR, F2, DYRK1A, TNNT2, FFAR1, CCR4, BRAF, DHFR, PRKD2, CAMK2D, BIRC2, CTSV, PSMB8, EPHX1, NR1H4, CDK5R1, BLK, KDR, PLA2G7, DUSP3, PDPK1, PRMT3, PDK1, PDE1C, REN, SLC18A2, XPNPEP1, MMP8, NEK1, MAP3K9, INSR, STK10, MKNK1, LTA4H, BMP1, TK2, DPP4, ERBB2, CDK13, CDKL3, KCNK2, GABRA1, ADORA2A, AKR1C3, IGF1R, P2RX3, ADRA1B, NR1H2, ADRA1A, CDKL5, CCND2, EGLN1, PRKACA, CASP1, AKR1B1, IMPDH2, HTR3A, HRH2, NR3C1, ADAMTS4, CCNE1, FNTA, TRPC3, SLC6A5, JAK2, HSP90AA1, MAP3K13, STAT5B, CACNA1C, PRKCA, ADRB3, AKT2, SHBG, MAP4K5, HTR1B, IDO1, TRPC6, CA6, CLK4, HSD11B1, CNR1, GALR2, FYN, MMP13, DAPK1, PPIA, GABRB3, CHRNA4, MAPK8, DRD5, HDAC1, OPRK1, GABRB2, DRD2, CHRNA7, CYP19A1, H1-0, PSMB1, MMP1, TGFBR1, IRAK4, PRKAA2, TEK, HDAC2, ALOX5AP, PARP1, TACR2, SLC16A1, EDNRB, BTK, EBP, PLK1, PIK3CB, CCR3, TYRO3, ABCC9, PYGL, HSP90AB1, AVPR2, SLC47A1, SLC6A3, PIM2, EHMT2, SLC6A2, NTRK3, F7, SRPK1, MYLK, PNMT, CALCRL, AKT1, CFD, LYN, GABRA5, FCER2, CCNB2, TAOK2, RPS6KA5, GSK3A, MTAP, STK26, NAAA, STK39, CHRNA6, PIN1, DBF4, GRK7, PHKG1, MRGPRX1, SIRT2, SLC6A9, CCNB1, CILK1, PRKCE, GHSR, PIK3CG, ABL1, FKBP5, SLC6A4, ADORA1, CDK5, FGFR1, CACNA1G, SRC, SLC2A1, CHRNA3, SLC27A1, PPARA, FPR2, OPRD1, AURKC, MAP2K4, LAP3, CXCR3, PRMT8, CSNK2A1, DPP9, CPB1, CDC7, PRKACB, GRIN2B, SGK1, DNAJA1, CYP51A1, BRS3, TAAR1, PSENEN, CLK1, CRHR1, BRD4, EPHX2, SCARB1, KCNA5, TTK, HIF1A, ADRA1D, BCHE, KISS1R, FGR, GPR88, ENPP2, MAP2K5, ADORA3, PDGFRA, CYP3A4, PABPC1, BAZ2A, TRPV4, AURKB, BDKRB1, CTSB, NR1H3, CHRNB2, EIF2AK2, CCNH, CXCR2, TDO2, RPS6KA2, NPY1R, MAPK9, PSEN1, PSMB2, FLT4, LIPA, BRD2, TNNC1, MST1R, CYP1A2, MMP7, PRKCI, CAMK1, CHEK1, SCD, S1PR3, CCND3, HTR7, HMOX1, PLK2, STK38, SPHK1, DDR2, INPPL1, CASK, ALPL, CHRM1, AOC3, UTS2R, MAPK15, VDR, ADCY1, PSMB5, LRRK2, MAOA, CDK7, CYP2C19, GSTO1, MMP9, BMP2K, RPS6KA4, MAP3K12, CCR1, CSF1R, LCK, TOP2A, ABCB1, RET, CHRM3, PKN1, XPNPEP2, AVPR1B, CAMK2A, PRKDC, ACHE, PPOX, CYP2C9, MTNR1B, TLR9, GRK6, OGFRL1, FNTB, SMO, KIT, NR3C2, PIK3C2G, IDH1, PLK3, PFKFB3, CREBBP, C5AR1, CSNK2A2, TNK2, PIP5K1C, AVPR1A, OXSR1, GABRA2, TTR, MAN2B1, SCN9A, CTSK, SLC22A12, CHRNB3, FLT3, KCNJ1, PDE9A, SOAT1, HDAC11, CTSD, CTSC, CHEK2, ADAM17, MMP14, KMT5A, SBK1, PRKG2, HIPK2, PTPRC, MAPK10, CDC25B, CTSS, CASR, SAE1, DSTYK, CASP3, GALR1, PIK3C2B, NPY5R, GRM5, LIPE, BDKRB2, SUMO1, STAT3, FPR1, MKNK2, KLK7, CCNA1, APH1B, DAPK3, KIF11, SIGMAR1, HTR1A, MCHR1, PDE1B, STK3, MPO, OPRL1, EP300, ADRB1, MAP2K6, PER2, SIK1, ILK, TSSK2, CPT1B, HRH4, RPS6KA3, F2RL1, KCNJ11, MAPKAPK2, CAPN1, TNF, HTR6, KARS1, HTR5A, ADAMTS5, SLC18A3, CCNA2, GABRA3, TLR4, MAPK1, PDF, CTSL, HTR1D, BACE2, CDK4, CYP17A1, CCKAR, F10, NR4A1, CHRNA5, FGFR3, ALOX12, AKT3, DDR1, MERTK, LGMN, CASP7, PIK3CD, AOC2, BCL2, HMGCR, CCNE2, CHRNB4, GRK2, PRKCQ, NCOR2, APH1A, MAK, PRKCH, RPS6KA1, HDAC8, TERT, GLUL, SYK, YES1, NTRK2, ITK, ABHD6, PDE4D, ROCK2, MAN2A1, ADRB2, ADORA2B, PDE4B, SCN5A, WNT3A, HPGDS, CYP2D6, POLA1, TYK2, HDAC9, CASP9, GRIN2A, HCRTR1, GABRA6, GRM2, CA2, TLR7, NQO2, PDE5A, DRD3, CA1, HTR2A, SNRK, FUCA1, MAP2K1, ESR1, XIAP, CAMK2G, RXRA, GPR139, SPHK2, ALDH3A1, CSNK1G1, STK4, MAP2K3, CA5B, CLK2, CAMK4, DPP8, COMT, EPHA2, ESR2, EPHA3, RAF1, ROCK1, PTK2, CMA1, PRSS1, PTPN1, HCK, PLK4, MAPK11, DRD1, KCNK9, EGFR, DRD4, CDK2, HDAC7, AR, HDAC5, HDAC4, ACKR3, HTR1F, BCL2A1, KCNK3, TBXAS1, RIPK2, CHRM2, TACR3, BACE1, PIM1, AURKA, PPME1, PDE2A, HUNK, PRKCG, MAST1, MDM2, FGFR2

Column: DataSheet1.XLSX-Table_S2-Unnamed_1
Caption: Click here for additional data file
Genes (873): ANKRD11, DMPK, NGF, HRH1, P2RY4, SDC2, PLS3, PTGS2, THBS4, VCAM1, VEGFA, GFRA1, OPA3, AKR1B1, GPHN, TRPM8, KPNB1, MAPK3, CCDC80, FKBP5, SLC17A6, GRIN3A, GAPDH, FGF18, CST3, GPR151, MSX2, PICK1, TRH, PCSK7, P3H1, ADAMTS4, IFNG, TNFRSF1A, TUBB, KCNC4, CNR1, IL10, SOST, NEFL, HLA-B, ARSA, CSF1R, AIFM1, GALE, OPRM1, HARS1, RPSA, PECAM1, KCNV2, GRM8, SEPTIN14, CALHM1, USP5, PNPLA6, P3H4, RNF138, LORICRIN, MAPK7, CX3CR1, AKT1, OPTN, CPOX, MT-ND1, TRPV1, U2AF1, SEPTIN9, IARS2, HBG2, TACR1, KCNQ3, DDX41, AAAS, HRAS, NALF2, IGFBP3, PDXK, NTF3, CANX, LEF1, FCGR2A, PLCXD3, IFNA1, TTBK2, GLA, PMP2, MDM2, MFN1, PTPRC, EWSR1, TNFSF11, RDX, ACTBL2, PCNA, FAM53B, RET, GFAP, SLC6A13, MBP, SLC18A2, CRHR1, SEPTIN4, MTM1, IL6, SCN4A, FCGR2B, ICAM1, SCN8A, NPBWR1, CACNA1S, CCSAP, SOX9, BNIPL, RASA1, ACP1, ADRA2C, PRDM10, FXN, SCN3A, CRLF1, TKT, SLC25A46, CADM1, FBLN5, LRSAM1, EPOR, DPYD, PEPD, HOXC13, TNFRSF11B, CACNA1H, VHL, ARHGEF10, F2R, REST, ZNF469, SLC6A5, NAPB, PTPN11, CYP1A2, SLC6A9, AOC1, CTSK, P2RX4, DOK2, SBF2, PLAT, CXCR3, ANKRD36B, SLC20A2, DNM1L, ADCY10, IL7, TNNT1, SERPINB4, PDCD1, DST, IAPP, KCNK10, NTRK2, MLNR, HINT1, SPG7, FGF2, ERBB2, IRF4, DLX3, SEPTIN1, CACNA1A, SEPTIN5, SLC6A4, HK1, IGF1, KCNMA1, SOX10, TYROBP, TMPO, CCK, RHOD, TBK1, KCNB1, COL1A1, JUN, P2RY1, COL17A1, SAR1A, TLR1, TP53, IL1RN, CXCR5, NT5C3A, ASIC3, TTR, OPA1, TH, RASA2, RYR1, SDHD, VSX1, PES1, KRT72, BLOC1S1, GRIN2B, HSPB1, PNKD, KLHL2, C1QB, LAMA2, SERPINF2, PRKCA, GAST, CXCL12, HTR3A, PRDM12, HLA-DRB1, POMC, BMP4, FGF14, MT-ATP6, PLOD2, COL1A2, PLAGL1, EZR, TIMP2, SERPINE1, B2M, NDRG1, TMEFF1, SH3TC2, ADRB2, COA7, KCNAB2, SLC35A3, HLA-DQA1, RAB7A, OPRK1, CX3CL1, FRMD7, MLH1, SEC14L1, SERPINA7, ABCB1, CTDP1, ABHD12, PTPRF, CDH3, ACHE, ATP1A2, SLC1A6, IKBKB, PDPN, PRODH, TRPV3, DNMT1, ANGPT1, SON, BMP3, SETX, DIAPH3, CHRNE, TNF, FUZ, LARP6, PLOD1, DPYSL2, GCH1, IL2, PTPN13, LIPN, KANTR, NPM1, GAL, KCNQ2, FHL1, FGFR1, SDHB, ALMS1, GFRA2, PON1, UCP2, IL1B, RAB7B, NF1, TANGO2, COL5A2, ITGA6, MLLT1, SPTBN2, CABIN1, PRRT2, CHRNG, IFNA2, HTT, BRCA2, CNTF, MPO, SCN7A, HGF, SDHC, NPTX2, FGFR2, PSMD9, GPR55, NGFR, ELN, ANKRD36, UBR4, WFS1, PPARG, HP, SPTA1, IL1A, ATXN1, MIEF2, SPTLC1, KCNC1, MPZ, SCN10A, MN1, CDKN2A, EPHX2, HCRT, SPRN, KCNIP3, CACNB2, RUNX2, ITGAV, GC, PROM1, PSMC4, NTRK1, CAV2, ACTA2, SLC2A1, GRK2, CD59, WDTC1, SNAP25, MYOC, MYC, HSPB8, CCL2, SEPTIN12, LCOR, PRKN, STMN2, NOS2, INF2, MT-CYB, CCL4, YWHAB, CTSA, PAX8, CACNG2, ERCC6, ARHGEF12, CREB1, TSC1, MTDH, S100A5, PRND, SCYL3, CACNB3, SYT2, DPYSL5, TMEM97, AVP, CASP9, DCAF8, IL17A, SLC6A2, SLC12A5, MT-ND2, RPS3A, ELP1, KIF1A, CCR5, AOC2, P2RX3, NT5E, PTH, MTMR2, F5, ADK, CD74, PTOV1, NPY, PHOX2B, MSH6, NR1H2, FIS1, ACE, TVP23B, MFN2, LOC102724197, H2AC18, DAAM2, KCNC3, PNOC, NPS, CNBP, TEKT3, NTF4, OGA, LONP1, PLXND1, CD160, CCR1, CRYGB, SUFU, AIF1, CEL, CACNA1B, COMT, P2RX1, SLC17A7, MT-ND6, ALK, DOK7, TAC1, SLC12A6, RAPSN, KIF1B, RPL34, LMO1, CACNA1F, TNC, SEPTIN6, AQP1, KDR, PRX, MT-ND4, ITPR1, APOA1, GABBR1, PPY, PSMB8, SERPINB2, BGLAP, TRPV4, OMG, TWNK, UCHL1, SEPTIN10, APC, KNL1, MAT2B, SERPINF1, CXCL9, LGR5, TYMP, SLC1A1, MYH14, TGFB2, POU4F1, GAN, KRT15, PPARGC1A, JAK2, SEPTIN2, SORD, KLK8, TMEM38B, SPAG11B, ACAN, FCGR3A, PMP22, PDGFRB, COLQ, P2RY2, MAP1S, LGI1, HMGB1, IL4, PRKCB, REEP1, FGF7, PRKCG, CASP3, OPRL1, SST, PPIB, CD8A, SLC1A2, TOR1A, ESR1, ATL1, EGR2, MAP1B, DKK1, PINK1, PTRH2, CLU, MT-ND4L, WNT10B, MAG, CDC42, SCN2A, COL2A1, HCN1, P4HB, EDAR, GARS1, FAAH, CELF1, IGHMBP2, SEPTIN7, VTN, CHSY1, MAPT, PRTN3, CCL5, SI, GDNF, LEP, SACS, SRGN, CACNA2D2, MPND, PRPS1, EGF, EGFR, CYCS, FGFR3, CYP2D6, DCN, MRAP, ENO2, KIT, ADORA1, IDO1, VIP, ICOSLG, PTH1R, NOS3, PPP3R2, CHRNA9, AMACR, SCN9A, FAS, FN1, CCN2, AP1B1, MLN, SNCA, CSF3, ATAD3A, MSH2, CRYAB, EPB41L3, ATP1A3, APP, CXCL10, OPRD1, SERPINA3, SPP1, IL5, GGT1, TSPAN4, XDH, C1orf56, CRLF3, SCP2, HLA-A, LAMA3, POLG, CACNA1C, CD79A, SOD2, VIM, TPPP3, GGTLC3, NFASC, EIF2AK2, WNT1, KCNAB1, MGAM, MTOR, TIMP3, PTPN5, P2RX7, TSPO, MT-ND5, TSC2, CSF2, GCG, P3H2, ALPL, DSPP, SYP, RETREG1, SLC25A25, SERPINH1, GRIA3, TLR2, CSF1, PRL, NPC1, APTX, SCN4B, MSMB, TRIM2, CRTAP, CYP3A4, HTR2C, BMP1, SLC25A19, PARK7, CCL3, AIP, PDGFRA, CTNNB1, YWHAQ, FOXM1, SLC1A4, CACNA1D, KLC2, GHRH, SEC24D, FLT1, MME, KCNA6, CALCB, RGS4, CTNND1, KCNA2, F2RL3, BMP5, PAX2, S100B, GRIK1, GLRA3, AFG3L2, EPRS1, TRPA1, GJB1, OTOF, PNKP, MBTPS2, ANGPT2, AGRN, KRT10, TIMP1, CACNB4, SCN5A, MAPK8, SSB, MEPE, KCNK18, IHH, CNR2, BACE1, GDAP1, CNTNAP2, JAK1, NES, MYOM2, CNTNAP1, GALNS, SPTBN4, SCN1A, NPPB, LAPTM4A, MAPK1, AGTR2, AGER, YWHAG, HLA-DQB1, CACNB1, FKBP10, AQP4, MYCN, GSN, AGA, KCNA10, HIF1A, PGR, SPG11, GPT, LHX2, KRT14, KDM4C, DMXL2, PDGFB, REN, NF2, NOG, SLC6A11, CD4, TFG, ATF3, IL13, CCND1, PRKG1, GNB3, NCAM1, SHH, GNRH1, MT-ATP8, NOTCH3, ADRA2B, PPP2R2B, ARHGEF1, SP7, PTEN, TRIM21, SHANK3, ATXN2, SMN2, GH1, CTSD, CACNA1G, LITAF, MUC1, OR52W1, SLC1A3, DHFR, ADRA1A, SCN11A, CCL11, THY1, PRDM9, ADAM8, MFF, ANTXR1, INHA, CACNA2D1, CREB3L1, FKRP, PALM3, PHEX, CCNL1, MIA2, EDNRA, AMPH, KNG1, MCM3AP, FIG4, CXCL13, PTGS1, BGN, NFATC1, SEPTIN8, CNTN2, ZNF655, LMNA, SLC6A3, FBN1, RBFOX3, NGLY1, SPTLC2, SEPTIN3, COX10, TUBB3, ACTG1, MEFV, LRIG1, APOE, RPL24, MSN, ANXA5, GLO1, IDUA, MPV17, NEFH, NOS1, MBD1, KCTD7, NAA50, ALB, CD40LG, CD36, LGR6, MOG, EDN1, PMS2, KRT8, TLR4, HOMER1, BDNF, GAD2, GYPC, EPO, FAAH2, GPR148, ATXN7, IFITM5, INS, FBXW10B, GAD1, DPP4, TMSB15A, RARB, GNPTG, CALCA, FGD4, CFHR2, DNM2, ACP5, PLET1, GSK3B, MEN1, PRNP, TNFRSF1B, CRYAA, ATL3, KCNA4, SMAD6, ENG, LPAR5, KCNA1, CRP, LRP5, AVPR2, ADRA1B, DPM1, CXCL8, SEPTIN11, HECTD4, EPHB4, SPARC, CXCR4, GAP43, SMN1, COL3A1, PVALB, DHH, P2RY12, DARS2, APBB2, BMP2, SMARCB1, ACTB, IFNB1, RBP4, CD34, NALCN, TDP1, FOS, APCS, APOA2, EPAS1, TMC8, MKI67, PENK, ADAM17, CNTN1, CASP8, DMD, ANTXR2, BHLHE40, CMKLR1, CCR6, CAT, KIF21A, MT-CO3, LRRK2, RFXANK, ACO1, SOD1, DYNC1H1, MMP9, GJA1, COL5A1, KCND3, CCT5, P2RY6, WNK1, IBSP, GP1BA, MUSK, CRIM1, KCNMB3

Column: fphar-12-792932.nxml--Common_name
Caption: two target proteins. The top 15 proteins in the center of the PPI network (**Table 2**)  Key targets of the PPI networkAKT1ENSG00000196689TNFCASP3CXCL8MAPK8OPRM1EGFROPRL1CNR1PTGS2CTNNB1RENOPRD1OPRK1
Genes (15): REN, PTGS2, CNR1, CTNNB1, TNF, EGFR, OPRM1, OPRD1, AKT1, CXCL8, MAPK8, TRPV1, CASP3, OPRK1, OPRL1
